Gene lists read by software from the paper's tables and supplementary files (Rummagene). Names were converted to human gene symbols, whatever the organism studied; row order is not kept.

Genes (7): CD52, SPP1, RGS1, IL32, CCL5, MMP3, RAC2
Column: 12967_2022_Article_3664.nxml--Gene
Caption: turquoise module analyzed by WGCNA and the network modules constructed by PPI, we identified SPP**1**  Detailed information on genes and probesSPP1RGS1RAC2MMP3IL32CD52CCL5

Paper: PMC9588210
